Source: Rummagene, which extracts columns of genes from supplementary tables. Genes are given as human symbols even where the study used another organism, and not in the table's order.

Genes (7): C7 C9 SUPT20H C6 BBS9 PLAC8 C3
Column: jp4c00710_si_001.pdf-1-Unnamed_0

Paper: PMC11163422
